Gene lists read by software from the paper's tables and supplementary files (Rummagene). Names were converted to human gene symbols, whatever the organism studied; row order is not kept.

Genes (8): KIR3DS1, HLA-DRB4, KIR2DS1, HLA-DRB3, TARP, BAGE, LTBR, MCAM
Column: 262_2023_Article_3450.pdf-3-Gene_symbol

Genes (6): TARP, BAGE, MCAM, HLA-DRB4, LTBR, HLA-DRB3
Column: 262_2023_Article_3450.pdf-3-Gene_symbol_NanoString

Genes (5): BLK, CD19, CD22, CR2, MS4A1
Column: 262_2023_3450_MOESM5_ESM.docx-1-Gene; 262_2023_3450_MOESM5_ESM.docx-2-Unnamed_0; 262_2023_3450_MOESM4_ESM.docx-1-Gene; 262_2023_3450_MOESM4_ESM.docx-2-Unnamed_0
Caption: Supplementary file5 (DOCX 70 KB)

Genes (7): GZMB, GZMH, GZMA, PRF1, KLRK1, KLRD1, KLRB1
Column: 262_2023_3450_MOESM5_ESM.docx-7-Gene; 262_2023_3450_MOESM5_ESM.docx-8-Unnamed_0; 262_2023_3450_MOESM4_ESM.docx-7-Gene; 262_2023_3450_MOESM4_ESM.docx-8-Unnamed_0
Caption: Supplementary file5 (DOCX 70 KB)

Genes (5): CD3E, CD3G, CD3D, CD6, SH2D1A
Column: 262_2023_3450_MOESM5_ESM.docx-29-Gene; 262_2023_3450_MOESM5_ESM.docx-30-Unnamed_0; 262_2023_3450_MOESM4_ESM.docx-29-Gene; 262_2023_3450_MOESM4_ESM.docx-30-Unnamed_0
Caption: Supplementary file5 (DOCX 70 KB)

Paper: PMC10361846
